Gene lists read by software from the paper's tables and supplementary files (Rummagene). Names were converted to human gene symbols, whatever the organism studied; row order is not kept.

Genes (2007): PGM1, AGR2, RBMS1, CLPX, HSD17B4, HELZ2, PAFAH1B2, COPA, KTN1, GAPDH, PDLIM1, TPM2, HNMT, DIAPH1, PDE4DIP, HACL2, LMNA, CPSF6, DCTN1, EIF3J, IL36RN, TST, FADS1, GRPEL1, RPS7, ACTA1, SRSF4, PELO, HSD17B12, RPS11, H2BC18, LYPLA1, NDUFB5, CDK2, CAMSAP3, CTNNA1, PRMT3, DHX36, GDPD3, IQGAP2, IST1, HSPA9, SNW1, ABCD3, APPL1, ATP6V1B2, OSTC, ATXN10, CRELD2, HADHA, TM9SF2, RPL13, WNT1, ECPAS, VPS4B, KRT6C, RCC2, LSM2, ADSS2, MAGEB2, PIR, PAIP1, MTPN, SHMT2, COX4I1, EIF3H, UPF2, HSPB1, SERPINB2, KRT6B, HMGA1, VTA1, AKR1C2, OAS3, KRT85, CYB561D2, TRIM71, EWSR1, COPS3, S100A14, SUMO2, DCP2, TUBA1C, TM9SF4, ECHS1, ROCK2, NUDT21, RAB8B, PUS1, TBK1, CPNE3, GLRX3, RSU1, GIPC1, RPL18A, RNF214, PALLD, GOLT1B, ABCF2, NUCB2, AHSG, HBA1, TALDO1, LARP1, RPS6KA3, RPS15A, TXNRD1, GALK1, YWHAQ, NCAPH, RPS18, MCCC1, LSG1, GNG12, WDR12, RPL23A, RPL24, DMRT1, ANXA2, KRT79, CSTF3, RBM6, FABP5, BUB3, PLBD1, TMEM33, TYMP, CSTF2, SERPINA1, GAPVD1, AKR1C3, CCT4, SBSN, ATXN2, OTUD4, RPS4X, API5, EPPK1, AHNAK, CANX, FGA, CHORDC1, PSMC3, KRT32, CTNNB1, HNRNPR, CSK, SLC25A6, S100P, KRT3, AP1M1, VPS26A, FDPS, UQCRC2, RUVBL2, H1-4, VKORC1, TOLLIP, H4C1, KPNA3, GNB1, PPA1, CCAR2, PSMG1, YLPM1, BZW1, KRT13, ARF4, HBB, TRUB1, VDAC2, GSDMA, PTGR1, BLVRA, RBMX, FCGBP, AP3B1, HNRNPH1, PDIA4, EEF1B2, FADS2, MYH2, PUF60, RPS28, ALDH3A2, ENAH, MCTS1, ZCCHC3, NCEH1, U2AF2, SYPL1, SRPRB, AIMP1, DBNL, UBE2V1, CFAP99, DNAJB11, HSP90B1, HP, NUDC, ADGRG4, EIF6, SPECC1L, ROCK1, PFKL, MMS19, RPL23, PMPCA, UBE2N, FDFT1, ACTB, CAMK2D, PRPF38A, SRSF10, TIMM44, PSMA2, ATP6V0A1, RPN2, RRM1, NEK9, SUCLG1, RCE1, HNRNPC, MAP3K20, ERP29, RAB3B, GRWD1, PUM1, RPL19, VAT1, TMEM39A, DLD, DYNC1I2, SEC24C, HNRNPM, TUFM, TNPO3, SPTBN1, LDHB, PPIH, TECR, KIF5C, KRT2, MARS1, TRA2B, IVL, FUBP3, KRT73, SART1, KRT80, ATP2A2, G3BP1, HNRNPH3, CORO1A, DRG1, APOB, FAHD1, RPLP0, MARF1, ATP5PO, NEDD4, MT-CO2, BZW2, GCN1, HSPA5, STAM, IDH1, CDH16, LMAN2, TF, PON2, ESYT1, PDIA3, TRIM28, THOC6, WDR1, STT3A, STMN1, XRN1, BLOC1S2, HSPA6, KRT25, ADSL, SRRM2, YOD1, METAP2, MAT2A, PCK2, HRNR, NDUFS3, AGFG1, AMY1A, EIF3M, GOLGB1, KPLCE, STOML2, PTPN1, DEGS1, ZW10, ELMO2, DDRGK1, CSDE1, FERMT2, WBP11, ZNF638, RBM12, RPL15, DHX15, QARS1, CSTB, TAGLN2, SPTBN2, PRMT5, RFT1, GLUL, KRT82, EVPL, PATL1, PPP2R1A, ALDH1A1, CNDP2, SEC14L1, COL1A2, KRT78, SRRT, PSMC5, CACYBP, SAMM50, GOT2, OXSR1, EIF2S1, PSMD14, CMPK1, SNRPA1, HNRNPA1, SAFB2, DPYSL2, GNL3, GLUD1, PCM1, HSPH1, GSPT1, PSMA5, PRKD3, LASP1, GIGYF2, SNX2, AHCYL1, U2SURP, SNRPE, EML4, KIF1C, RPL27, CENPE, COPE, SLC39A14, POTEE, SASS6, CROCC2, GRSF1, CCT5, TRIM25, CCT6A, KRT7, EXOSC3, TMED10, SRSF9, SMC2, CBX3, ACTBL2, CAND1, AARS2, DNAJC7, AIMP2, UTRN, HSP90AA1, RAB2A, ASNS, MIA3, TMEM109, PHB1, ARPC3, RBMXL2, SNRPD1, PTPRA, DLST, NCKAP5L, H1-5, BSG, RPS21, EXOC1, TDRD15, ZC3HAV1, ILF3, ATP5ME, RPL38, NMT1, GBE1, USP39, ATAD3A, CDC42, MPDU1, KEAP1, HSD17B11, BPIFB1, CCDC158, GLOD4, OPRPN, FASTKD2, IARS1, NEDD4L, RCC1, DOCK7, CYP51A1, NUP85, SRSF5, TRMT10C, ALOXE3, EIF5B, TXN2, A2ML1, PITPNB, CALML3, LMO7, SEMG2, RBM26, EIF4ENIF1, CDC5L, HAL, RBM39, LBR, ARIH1, ELOVL1, PFKM, AGL, RPL10A, LGALS7, CD2AP, COASY, PSMB2, AIFM1, CRB1, ATP13A1, PREP, C3, ATG3, ATL2, ERLIN2, CPA4, CIP2A, TOP1, XRN2, AIG1, ANXA7, TMSB10, TUBAL3, KRT4, RANGAP1, CCT3, ZNF598, HSPA4, LIN7C, THRAP3, RPS10, TPP1, AKAP13, HACD3, SNX5, VARS1, PCCB, PDLIM5, SMC4, PC, DYNC1H1, RPL7, MSI1, PFDN1, TJP1, FUBP1, ARPC4, NONO, FXR2, SEC22B, SQSTM1, TXNL1, SH3GL1, NDUFS1, UNC45A, AARSD1, MAP4, SESN2, NADK2, KRT86, MAST4, RNPS1, PDCD6IP, COL1A1, RPL14, NLRX1, S100A2, EIF4G1, TOMM40, RRM2, NFXL1, DHX9, SNRNP70, GNB2, MYH14, CBX5, ARHGAP1, CNOT3, VDAC3, HEXB, IQGAP1, RAB3GAP1, DDB1, RAB5C, ARPC5, MGST1, NIPSNAP1, RUVBL1, ACOT9, KRT17, H1-2, UBAP2, CTSH, TOMM34, RBM14, FSCN1, ATP5MG, KRT23, SAP18, M6PR, MDH1, RDH11, MT-ND4, CARM1, CEP170, MTCH2, KRT84, NARS1, SORBS3, FUS, TXN, FLNB, DDX17, HDLBP, UBA1, VASP, SEC23A, PSMD10, TMX2, LSM4, CIT, ARL1, CST4, TPM3, ALB, GMFB, FIP1L1, RARS1, PKP2, ATXN2L, CYCS, ARHGEF1, NOLC1, LPCAT3, TRANK1, RPS6, SUGT1, SLC25A5, SLC16A1, RPL21, ELOF1, GDI1, HSPBP1, TGM1, GFM1, ERH, GPNMB, ATP6V0D1, EIF3E, PSAP, SEC24A, PYGB, PNN, HIGD1A, TRAP1, SEC24D, PRKRA, RPS19, UBAP2L, APEX1, PRPF40A, IMPDH2, COPG1, NCOA5, NDUFV2, KRT39, PYCR2, HADHB, TMPO, RPS16, TFCP2, ACAT1, CPNE9, PIK3R2, NSFL1C, SEPTIN11, SSR1, YWHAH, ERO1A, KHDRBS1, CTPS2, PGAM1, CTSD, UFL1, CNN2, FASTKD4, S100A10, PICALM, DNAJA3, PRKACA, TPD52L2, HNRNPUL2, YTHDF2, NUP160, DCP1A, EIF3G, LDHA, ZC3H7B, DDX20, DDX3X, HINT2, GSN, SLAIN2, ABCF3, SERBP1, DSTN, HNRNPH2, PARP1, ARHGDIA, SKIC8, NCAPD2, MYO18A, PFDN2, BAG2, TDRD3, KHSRP, SSRP1, SF3B4, DEK, PLIN2, JUP, PSAT1, BTF3, PDCD11, RANBP1, EDC3, RPL13A, SNRPD2, SLC25A10, USP14, ATP5F1A, TREX2, PTBP1, PRKAR1A, CALD1, NRAP, FKBP8, CKAP5, IPO5, CAP1, WTAP, RAB7A, HTT, AFAP1L1, MAPRE1, RPS13, RPL4, FKBP3, GFPT1, COPB2, DERL2, PSMD13, FGB, GART, SRSF11, PABPC4, KRT81, EDF1, EIF2S2, PTPN23, ACADSB, RTRAF, MCM5, PLEKHA5, RAB13, UACA, TBL2, TSLIG3A, YARS2, PCCA, RPS24, DCP1B, GRK2, SCGB1D1, TM9SF1, TBCA, TARDBP, RPL17, PAK4, PLAA, LSM12, DAZAP1, PTDSS1, LSM14A, ELP3, CBR1, SNRPC, TUBA4A, ALAD, PRPF6, UAP1L1, DNAJC13, SNX1, ACSS3, ZNF207, BCAP31, RPS17, NSDHL, BKGD, EPHX3, APMAP, ASPH, MTHFD1L, MTREX, HMGCS1, NSF, TMPPE, CKB, G6PD, CGN, SND1, CSNK1A1, CFL1, ERP44, ADD1, XPNPEP1, S100A8, SEC11A, MYO1B, DTD1, RPL18, SOD1, DDX42, PIP, SNRPA, AKR1A1, WDR35, EIF3K, SELENBP1, VTN, TIMM13, FLG2, CTSG, CLASP2, UBE2O, EBNA1BP2, AHCY, PEG10, LMAN1, TCOF1, EEA1, JAGN1, HUWE1, SPATS2, DDX5, COX5A, PSMD3, KRT77, KPNA2, RACK1, NASP, KRT5, BRPF1, MT-ND1, DDX21, TGM5, SLPI, MAOB, IARS2, CP, VCL, DYNC1LI2, INF2, YIF1A, PHB2, HDAC2, MRPS17, OSBPL8, KRT15, CPOX, CDSN, DECR1, GSR, RBM25, RABGAP1L, NAP1L4, CLUH, HAT1, MSMO1, LRRFIP2, ALDH9A1, CORO7, PSMD6, FAF2, ATP1B3, TOP2A, NUGGC, PAK2, PRDX5, DCXR, SPATS2L, TXNDC17, NNT, AKAP8L, NIT2, PRDX6, TMEM263, SYMPK, C1orf122, SCYL1, NCAPG, PARK7, POM121L2, AGPS, H1-0, CST3, CST1, SSR4, UQCRC1, RAB3D, MKRN2, ARPC1B, CST6, GGH, MPST, NCBP1, DYNLRB1, MCM3, CNOT12, NOP56, ACTN4, MATR3, MCM6, LY6G6C, UBR4, PAWR, AP3M1, SUB1, CKAP4, YTHDC2, SERPINA9, RPL6, ACOT7, PRKDC, KRT76, EPS15L1, CELF1, TXLNA, TCAF1, TPP2, GLO1, DIP2B, B2M, YTHDF3, TUBB6, YWHAG, ASAH1, ATP5F1C, YWHAB, SNTB1, LONP1, PURB, SSB, LYZ, HNRNPF, KRT33A, TXLNG, ARHGAP5, TUBB3, TMED9, VPS35, RBM3, TRIM26, DCTN3, PZP, MUC5B, ANXA4, DSG2, RHBDD2, NUCLEOLIN, DUSP9, NIN, SPRR2F, SERPINB7, RAB43, CASP14, DERPC, SMG6, CAPRIN1, SRP68, GSTP1, TTC34, HMGN1, DNMT1, SF3B2, CNBP, EIF1AX, MTAP, PLOD1, URB1, ZC3HAV1L, HNRNPDL, EIF5, RDH12, MT-ATP6, PCBP1, DUSP3, TJP2, AHSA1, NDUFA11, SEH1L, RAB32, MIF, TMEM106B, ACOX1, SRSF6, ACTR2, IDI1, ACTN3, NME1, MBOAT7, ARPC2, HDAC6, ARG1, SACM1L, PEBP1, COX7A2, DNM2, SF3B6, RPS26, ACTR3, XRCC5, TLN2, GDA, DHH, RPLP1, KRT74, MPO, FARSB, RSL1D1, SARS1, ZNFX1, APEH, DHRS7, TMEM43, ANXA3, MVK, EMG1, DMBT1, KRT36, EIF4A1, MAP1B, IGF2BP2, RPSA, STT3B, RPL36AL, EPB41L2, CDA, PSMA1, EIF4G2, DMKN, KLC2, HNRNPUL1, TMEM165, COPZ1, RDX, LMNB1, DTX3L, ATP2B1, KLK7, NIBAN2, KRT1, NPM3, MOV10, CNPY2, SYNCRIP, S100A9, AHCYL2, EEF1A1, WDR77, TRMT112, RPL11, CDV3, SERPINB4, TLN1, TRAM1, CREG1, IGF2R, PPIG, HACD2, RAB1A, DNAJA1, ELP1, RAB21, NPM1, PQBP1, NDUFA8, NPC2, MEX3A, PLCG1, EI24, USP10, ETFB, DNAJA2, ZNF326, QKI, TFG, KLK10, GBF1, NEDD8, NEU2, TUBB2A, MANF, FXR1, EIF4A3, ANKHD1, PARP9, PGD, USP9X, C8orf33, TNPO1, GEMIN4, ALDH18A1, CPNE2, ATP12A, NUP210, DERL1, KIF5B, MCM4, SMG1, PPFIBP2, AAAS, MAP3K7, PKP1, VPS13C, DHX30, NUP93, HCFC1, TOP3B, CIAPIN1, MAP1S, SON, HSPE1, SCD, HDGF, ENO1, MAGOH, SFN, GEMIN5, RAB18, PTBP3, CKAP2, VAPB, ACP1, TPD52, FABP1, PHOX2B, CCS, CDH2, LPP, RCN2, RAB24, PGK1, PTPN11, AP2B1, EIF3B, MYL11, TMEM147, WNK1, SLC25A13, PKN2, RAB14, SF3A1, CERS2, SLIRP, PSMB1, CNOT1, RO60, DSC3, CCT2, CNOT9, RPL7A, PCYOX1, TES, APRT, ALDOA, ACP7, AFG3L2, PSMB6, PTGES3, EEF1G, AGT, TMX1, MACROH2A1, MCM7, NUP133, ALDH1B1, EVX2, PLA2G4B, PLS3, CAPN1, NACA, LUC7L3, TM9SF3, DCTN2, EIF4B, SFXN1, PCBP2, ZYX, NPLOC4, TMED2, SCFD1, CNOT2, LETM1, ISOC1, PKP3, UBQLN1, IDE, MGST2, PRRC2C, ACSF2, ACACA, RPS12, PSMB5, RBM8A, OAT, CYB5R3, RPS27, GPD2, CLINT1, DKC1, KRT35, ADH5, TSLIG3B, SFPQ, PPIB, CHMP4B, PRDX3, SPCS3, SMC1A, ATP5MF, SEC23B, KIAA1586, STAM2, PSPC1, DNM1L, PSMC4, USP5, EEF1E1, CCDC124, UQCR10, HSPD1, SHTN1, EFL1, GTPBP1, IGF2BP3, KRT14, POLR2B, DTYMK, PCNA, CAP2, H3C1, EIF3I, LORICRIN, ADISSP, HSD17B10, PRB3, IPO4, IDH2, XRCC6, TFRC, KRT8, HMGB2, ATP5PB, ENO3, RPIA, NME2, NFKB1, YBX1, SRSF2, SMARCC1, TAF15, MTTP, GOT1, DSC1, TPRG1, SERPINB5, NAGK, RPL26, NPEPPS, DSP, SCAMP3, H1-10, LRRC15, ARCN1, PPP6C, EIF3F, PHGDH, SUGP2, OSBPL11, COPB1, TMEM205, DIS3, DHX29, SMN1, NDC1, PDIA6, MYO6, UBE2K, ABHD10, PRKAR2A, SPRR1B, LCN1, ANKRD28, COX5B, AZGP1, MT-ND5, TMEM167A, RPS25, SERPINA12, RPL30, CYGB, CASK, FLG, SRPRA, TMEM115, SF1, CALML5, PCMT1, ETF1, ESD, PDCD5, SF3B1, CFAP73, OLA1, ACSL3, PRPH, MYH4, BLMH, YWHAZ, CAPZB, SPTLC1, ALOX12B, GC, ANXA5, RPL12, LHFPL2, FH, FGG, TMED5, NUP155, CAGE1, INPP1, HGS, PIGU, CRKL, SKIC2, PSMA4, TCHH, PGAM4, RPA1, ACAA1, PPFIA4, PSMB3, SLTM, LGALSL, VSIG8, SAR1A, ACO2, CTTN, PPFIA1, PMVK, CLTC, SNRPB, CAPZA1, ACTG1, LAMA1, TRA2A, GYS1, RALY, TCERG1, DLAT, RBM47, SCGB2A2, IMPA2, MOGS, CCT8, RNH1, SPCS2, PPP1CA, PRRC2B, BOLA3, GIGYF1, ACAD9, FNDC3B, NDUFA13, CTPS1, RPL9, ERAP1, PDCD6, A2M, CLIC1, POF1B, GMPS, KIF13B, GORASP2, SERPINB3, VAPA, RAB10, PPIA, EIF5A, CEP131, CRABP2, APOA1, AGO2, DSG1, VKORC1L1, SSR3, SNRPF, NAMPT, LARP4B, PSMD2, CENPV, RTN4, SNX9, HNRNPA0, GSPT2, IGF2BP1, LIN28B, EIF3D, EXOSC10, MTDH, ETFA, HARS1, DDX23, EIF2D, LSM3, SLC75A1, AP3D1, C1QBP, TXNDC5, HEPHL1, PA2G4, MAPK1, DYNLL1, FOCAD, LAP3, YTHDF1, CSTA, STAU1, SUPT16H, SERPINH1, TFAM, GLS, UBXN4, SORD, AKAP1, CRMP1, SMG8, DBI, TPR, SH3RF3, CLIP1, GNL1, VIL1, AMPD2, RHOC, DDX1, SLC35E1, PMPCB, STS, KNG1, RAB6A, PPP1CC, PRPF8, YWHAE, CDHR3, EXOC8, HECTD1, SRC, ARF6, PRDX4, KDM2A, KRT9, PLD3, OTUB1, IPO7, AGMAT, TIAL1, CAD, CTSC, DHX57, PSMA3, CDK1, FBL, ARPC1A, CNN3, A1CF, ACAA2, AARS1, TNS3, ATP6V1H, KRT40, EIF2B4, PSAPL1, ATP5F1B, LARP4, GK, ATP6V1A, ABCE1, RPL31, HNRNPU, TOP3A, TPI1, EGFR, ANXA8L1, PSMB4, MYBBP1A, RBBP4, RPL10, CLTA, PSMC1, SETD3, YIF1B, PSMD8, TIA1, LSM6, VIRMA, LRRC47, KRT16, CARS1, CDK5RAP3, KIF2C, RPL35A, ALDH1A3, PPHLN1, PRMT1, ALDH7A1, GM2A, KARS1, KNDC1, HMGB1, SKIC3, PACSIN2, YIPF5, ARHGEF40, LSM1, PPP1R3A, PSMA6, ARAF, CATSPERD, ABCF1, MYH1, HP1BP3, SUCLA2, KRT72, LAMC1, ACP3, PRXL2A, RPS15, RRBP1, SRSF7, ZC3H7A, ANXA1, PSMD1, STRAP, TCP1, ANP32E, EEF1D, TANGO6, RPS8, FAM120A, SPRR2A, NCKAP1, DYNC1LI1, SUPV3L1, RPN1, NOP58, RPAP3, HELZ, ATL3, RPL35, RPL27A, SNRNP200, HLA-A, SHROOM4, SF3A2, NHLRC2, PLEC, MYL6, NUDT5, RAB1B, NDRG2, TAX1BP1, AFDN, QPCT, NOB1, EIF4G3, SSBP1, ECM1, SOAT1, MED14, CRISP3, ST13, KRT6A, MRPL40, RTCB, UBQLN2, ELAVL1, USP24, SDR9C7, ALDH2, FKBP11, SLC37A4, PLA2G4E, MYDGF, DDX6, EIF1, PSMD11, CAST, IMPA1, SLC7A5, OSBPL9, PRPS1, PAFAH1B1, SPTAN1, ARHGAP35, TPT1, TGM3, STRN3, CARHSP1, CTSV, SEC63, CTNND1, DPP3, EIF3A, KPRP, KLHDC8A, SRRM1, ALOX15B, ILF2, CS, IMMT, HPX, KIF2A, CCT7, LCP1, SHMT1, DOCK8, FNDC3A, UFM1, DHX16, JCHAIN, ZG16B, CAPG, ACSL4, TOPBP1, TGM2, KRT75, ACIN1, RPS5, PFN1, NLE1, TRIM29, PDCD10, LTA4H, KRT33B, POLDIP3, HM13, PSMF1, PDPR, MED19, TSFM, ANXA6, PRSS3, XPO1, UPF1, LCLAT1, PRR4, LSM7, UGDH, ZMPSTE24, RPS3, MACF1, BCLAF1, SLC25A3, RHOA, RC3H2, SNRPB2, U2AF1L4, PPIF, KNTC1, ACTN1, TWNK, SNU13, VPS4A, PYCR1, TUBB4B, PRPSAP2, ALKBH8, TRIM56, STIP1, S100A11, ELMOD2, HNRNPD, YBX3, NXF1, GANAB, SNRPD3, LNPK, PNP, FASN, LRPPRC, AP1S1, SEPTIN10, SART3, H2AC21, HSDL2, WARS1, SPRR2D, STX7, LUC7L2, KRT19, SLC1A5, GRHPR, ACADVL, GTF2I, NUBPL, DHCR24, PSMD12, GDI2, ECH1, NFX1, CPSF7, ZC3H18, KRT83, EIF4H, ACADM, PRPF19, PRSS1, DDX39A, VCP, STEAP4, KRT10, HYOU1, LAMP1, KRT31, CYC1, TRIP4, RANBP2, SRP9, AIP, SCGB1D2, RBM12B, SGCE, MLEC, CKMT1A, MCRIP1, SERPINB1, RPS20, DDOST, CPNE1, PPP1CB, LGALS3, RAD50, PARP14, DBN1, NHERF1, RPL5, ANXA11, NUP107, PDAP1, TBCB, CSE1L, CIRBP, SCGB2A1, FMR1, LACRT, BCAS2, CRYAB, H1-3, HMOX1, PPP1R12A, RPL32, ITGAV, MAL2, YARS1, DARS1, LTF, RPS23, PIN1, TUT7, ACAT2, STOM, TMED7, AP2A1, PHPT1, NUFIP2, SEC61B, HINT1, MYH6, RPL28, NSUN2, SEC13, ECI1, SARNP, HNRNPA3, MRPL16, PDHA1, SLC35B2, EIF2AK2, SMC3, SYAP1, ARFGAP2, TCN1, IDH3A, H1-1, AKR1C1, GARS1, AGMO, PRDX2, CTSA, ADIPOQ, ALYREF, CORO1C, TMEM214, FKBP4, UCHL1, FLII, SERPINA3, STAU2, LIMS1, PPIL3, SLC3A2, COL6A3, SLC25A11, CRYZ, CHCHD3, LDHC, G6PC3, CSRP1, EIF3C, RPS29, GSS, METAP1, SMS, LUC7L, RASAL3, CAT, XPOT, SEPTIN7, EEF2, BPNT1, RPL22, SF3B3, RPL3, MSI2, PSMB7, CDC37, ARG2, SRP14, KRT28, TTLL12, NCCRP1, GOLGA4, CMAS, FARSA, RPL8, AGO1, CPSF3, EPRS1, BPIFA1, ACTN2, UPF3B, DUSP14, RPS27L, TTF2, SRSF3, FLNA, PSMC6, EZR, LRCH3, NAP1L1, MDH2, PHLDB2, POLDIP2, RPS27A, PNPT1, PMM2, RBBP7, APOD, FN1, HSPA8, CORO1B, KRT71, LSM14B, HNRNPA1L2, AK2, MBNL1, DHCR7, RNMT, EPS8L2, HSP90AB1, RPL37A, ATIC, RPS9, USO1, SEC61A1, PSMA7, UBE2L3, CALCOCO2, RAB8A, FAU, PKM, FKBP1A, FLNC, EDC4, IL36G, NUP35, SF3A3, TWF1, SMG7, GPI, OSBP, S100A7, EBP, RAC1, ELOVL5, PRPF3, EIF2S3, SRI, AK1, RAN, VDAC1, PRP4K, HNRNPK, ME1, DDX39B, SEC31A, POR, HBS1L, CAPZA2, PYGL, HMGN2, HLA-DRA, UMPS, PABPC1L2A, ACTC1, PRRC2A, TMED4, PIK3CG, SURF4, DAD1, COG2, ATP1A1, AP1G1, EIF2A, COMT, NUP205, RPL29, LRRC59, HNRNPL, EGLN1, SCCPDH, KRT18, KPNB1, CKM, UBXN1, SEPTIN2, VPS36, S100A16, PIK3R4, CPS1, VBP1, RPLP2, STAT1, CCDC86, TPM4, MYH9, DDX46, SELENOI, KRT27, PREB, SLC67A1, GGCT, ERC1, PDLIM7, FBLL1, SEMG1, DCD, RPS3A, UBE2M, CTSB, COG3, EFTUD2, ATP6V1E1, ZC3H15, NAPA, RNASE7, HNRNPA2B1, POM121, LARS1, AP1B1, PUM2, PAICS, NPR2, ACTR1A, CWC15, LSM5, XYLB, RPS14, SRP72, NUP214, KRT24, PRDX1, NUTF2, SACK1H, THOC2, GLB1, NOP2, KRT34, PABPN1, DNAJB1, SEC16A, CLIP2, EIF4E, PSMD5, SRSF1, SOD2, ASCC3, TMOD3, EIF4A2, GSTO1, CCNB1, LCN2, MTHFD1, RPL36A, PSMC2, MADD, EHD1, TOM1, SLC16A3, HNRNPAB, LRRC40, PABPC1, GBA1, CALR, SERPINB12, SAFB, EIF3L, CLU, ADAR, PNMA3, SHFL, SLC2A1, VWA8, PIGR, LAMB4, TRIP10, PURA, GLG1, PTCD3, VAC14, MCM2, TKT, FEN1, KIF21A, TUBB8B, PDHB, RPS2, RBM4, CAPN7, NQO1, ISL1, TUBB, ACLY, MYH10, SEPTIN9, G3BP2, CHERP, ASPRV1, MCCC2, P4HB, CCDC47
Column: pr3c00506_si_003.xlsx-ORF8_RNA_vs_Scr_24H-Gene

Paper: PMC10804885 (part 5 of 5)
